Gene lists read by software from the paper's tables and supplementary files (Rummagene). Names were converted to human gene symbols, whatever the organism studied; row order is not kept.

Genes (16): AQP4, CCL2, CCL5, CCL8, CD40, CXCL10, GFAP, ICAM1, IL10, IL2, IL3, IL4, IL5, IL6, SERPINF1, VEGFA
Column: ijms-19-00942.nxml--Factors
Caption: in serum and ocular samples (vitreous and aqueous humor) from diabetic patients with DR (**Table 1**)  Overview over levels of inflammation-related cytokines, chemokines and growth factors in the vitreous or aqueous humor of human diabetic patients with different stages of diabetic retinopathy (DR). If only information on serum levels were available, it is mentioned specifically. ↑ upregulation, ↓ downregulation, ↔ no changeDiabetics without DRAQP4GFAPVEGFIFN-γIL-1αIL-3s-IL2RMCP-2ICAM-1IL-1βIL-6IL-8IL-2IL-4IL-5MCP-1TNF-αsTNF-RRANTESIP-10GM-CSFPEDFIGF-1PlGFIL-10Complement factorsbFGFCD40HIF-1α

Paper: PMC5979417
